Paper: PMC12449772
Source: Rummagene, which extracts columns of genes from supplementary tables. Genes are given as human symbols even where the study used another organism, and not in the table's order.

Column: HBM-46-e70331-s001.pdf-23-Nearest
Genes (13): CCDC91, CDK2AP1, CHN1, COLEC10, FAM3C, GMNC, H4C3, PLEKHM1, RAB18, RILPL2, SBNO1, TNFSF11, TSPAN3

Column: HBM-46-e70331-s001.pdf-34-Nearest
Genes (15): ASTN2, ATP1B3, FBXW8, GINM1, HRK, KANSL1, LATS1, LRP11, MAPT, MAST2, MSRB3, NUP43, PIK3R3, TFDP2, WNT3

Column: HBM-46-e70331-s001.pdf-35-Nearest
Genes (11): AMZ1, C16orf95, DNAJC1, GMNC, GNA12, IRAG1, KDM2B, LPAR1, POU2AF2, PPP4R3A, RNF34

Column: HBM-46-e70331-s001.pdf-39-Nearest_Gene
Genes (6): AMZ1, DNAJC1, GMNC, GNA12, MLLT10, NUAK1

Column: HBM-46-e70331-s001.pdf-45-Nearest_Gene
Genes (7): AMZ1, GMNC, GNA12, LPAR1, MLLT10, NUAK1, POU2AF2
